Gene lists read by software from the paper's tables and supplementary files (Rummagene). Names were converted to human gene symbols, whatever the organism studied; row order is not kept.

Genes (805): PKD2L1, GRAMD1B, DRC1, MCM10, ANGPT1, PARP9, PPM1K, OLFM1, CRABP2, IFNA16, CH25H, MDK, NFE2L3, PLPP7, PNPT1, APOL3, OTOF, FOXD4, CTAGE1, MMP10, NEUROG3, RPRML, CYP27A1, CCL24, CCL13, ZNF311, CCR1, TDO2, RXFP1, CLEC4C, FGL2, REEP2, SDC2, FBXO40, LILRA6, EPHX3, SDS, TTC21A, ENHO, PML, TMTC1, SYN3, VN1R1, NCOA7, RGL3, IFITM1, LKAAEAR1, GJA4, PRAME, LRRN2, PRLR, SHOX2, PAX3, SHC3, NPM2, EHD4, UBQLNL, CDR2L, OIP5, C2orf66, LPCAT2, COBL, TIGD3, CPA6, NT5DC2, TAL2, SLC9C1, IGF1, DUSP15, SCIMP, CNDP2, FAM86B2, CCL8, NECTIN4, ZC2HC1B, CBR1, FOXD4L3, FFAR2, VTN, BMP6, KCTD15, NEXN, BCL2L14, GAREM1, TGM3, TRANK1, CMPK2, H2AC12, PRSS36, TAT, DOK7, STAT2, IQGAP3, EGFL6, DISC1, SAMD9L, H4C6, SLC6A13, GBP7, CALHM1, UGT3A2, CIROZ, CD93, UBL4B, CYP19A1, SOBP, LRTM3, FCGR1A, OPRM1, HSD3B1, IFNA13, C1S, BATF2, PLA2G1B, PARP14, KCNA2, SDC3, HDX, SLFN12, CD2AP, PDPN, CMTR1, MYH15, SCIN, VSTM2L, NRG2, ACOD1, GPR161, FOXD4L4, CREB3L1, ENDOU, CHST1, USP2, TRIM14, CCL7, STIMATE-MUSTN1, TRPA1, CLTRN, IDO2, CHRNA6, ADA2, PLA2G4F, DSCAML1, MASTL, ANGPTL3, OAS2, STAT1, IL3, ID2, RIMBP3B, ADAMTS5, ZNF454, WDR64, ZNF219, IL12A, MAGI1, FRMD3, EDN1, CXCL6, CD274, VWA3B, IFNW1, LYPD8, NMI, GPR83, CD38, FPR2, SP100, SCN4A, GLDN, C19orf81, SECTM1, IFNE, ERICH3, HTR4, THNSL2, KCTD14, PLSCR4, MAK, INSL6, PANX1, FOXF2, KCNJ2, RUFY4, RUMY1, XIRP1, SERPING1, CLDN23, PTPRU, HOXA4, TRIL, SLC25A47, CFB, CDC42EP5, CSRP2, AIM2, MT1M, KLHDC9, TFPI2, KIF20A, DDO, AGRN, ANO5, OAS3, ELOVL7, EPSTI1, LILRA5, UBE2L6, OAS1, THBS1, CD101, EPHB2, GPR180, HERC6, ARHGAP23, IRF7, RAB3C, FOXD4L6, LIFR, P2RY6, TRIM31, DENND1B, GRM4, UNC93B1, SLC2A12, IFNA5, MUC16, SPATS2L, PRAM1, IFIT2, CERS3, MCOLN2, EYA4, EMP1, ELAVL4, IFITM3, IFI27, TJP1, NOTCH3, LAMP5, RGS20, RNF213, CXCL1, RUMY2, SSTR2, WSCD2, KRT74, CNFN, ASCL2, MEFV, DCDC1, OR1L8, ELOVL3, NT5C3A, REN, GAS6, LAG3, S100Z, TMEM217, CHST12, P2RX3, CGAS, GASK1A, THBD, CALHM6, ENO4, IFI16, EPPIN, NES, USP18, OCM, TGM5, MYO10, ASCL5, PARP10, ABCC6, DPEP3, MS4A12, FOLR3, ITGA2, PALM2AKAP2, ABCB11, TNC, TRIM21, RASAL1, SULT2A1, FBXO39, LGALS3BP, GPR33, C9orf153, TEX15, PXDNL, A4GALT, SLC22A16, NHSL1, FAM163A, IDO1, KLK10, JAK2, CCDC42, PLSCR1, DHX58, MTTP, XAF1, ACSL1, MYOF, GPX3, FBXO6, SIGLEC15, ZDHHC1, AXL, IL27, IL1RN, NMNAT2, IFNA7, MELK, ADAMDEC1, IFNA2, KCNS3, CCL2, HELB, MUC1, NAV3, GCNT1, WNT8B, RUMY3, TMEM139, TGM1, APOBEC3A, SYT8, OLIG2, HPSE, BRCA2, GBP3, IL15RA, IFNA4, HTN3, SCLT1, TRIM22, HES4, CXCL12, PLEKHG7, SKA3, ITSN1, FOXD4L5, MX1, ANKRD35, MS4A4A, AGRP, TMEM150B, DEPTOR, JPH4, FLRT2, CYP4F12, PDGFRL, IRF9, IGF2BP3, CAMK2B, BMAL2, DDX60L, RASD1, DUX4, APOL6, IL4I1, ISG20, DLGAP1, RGS9BP, PRTFDC1, STAP1, ADAR, GBP5, KIAA0040, TRIM34, PTGFRN, SLC44A3, CEACAM1, SPINT1, A4GNT, CYP2J2, DNAH8, SCARB2, CKB, ACCSL, NAPSA, NAPA, GOLM1, ROBO1, DSP, TNFRSF8, THRB, IFIT5, SRGAP2C, DYSF, ANKFY1, SHFL, CALHM5, FAM222A, EXOC3L1, IFIT3, CCDC194, PADI2, MSMP, SLC8A2, SYCP1, APOBEC3B, LNP1, CASP5, SCG5, TACR2, NAALADL2, TMEM252, POU4F3, PLAAT2, SASH1, RTCB, CXCL3, BGN, LILRB4, NADK, OR52K2, APOL4, KRT2, F2RL2, CPNE6, CXCL11, OR9A4, CD300LB, SRRM5, TMEM132E, ATP8B1, CALD1, FRRS1, LGI2, RFPL1, VEGFC, SLC31A2, RPGRIP1, NHLRC3, ORM2, TRIM5, FNDC10, IFNB1, RASGRP3, ACVRL1, GPR3, SCG3, ACSM5, XCR1, CRYBB1, COL8A2, HTRA1, CLEC5A, MMP13, RAB39A, ST3GAL5, RIN2, NCAM2, SMCO2, M1AP, TBXAS1, TTC39A, MX2, HEY1, SAMD9, TAP2, GMPR, PCOLCE2, SAMD4A, ALPL, CXCL5, SLC46A2, AMOTL2, PAGE5, SFRP4, ZCCHC12, FAP, PADI6, PRRG4, IFNL1, TRAFD1, TMEM229B, ADAM21, KASH5, KIF17, ABTB2, RGP1, GBP1, ZNF366, TFEC, GRIN3A, EPB41L4B, KL, CCL25, SCT, MAFB, KIF6, BATF3, ADPRH, SEMA3A, IFNA17, HERC5, SHISA7, NAT8, NEURL3, SRGAP2, ANXA4, CCNJ, TMCO5A, CUX2, SLC10A1, DRC10, PHF11, ATP10A, CR1L, CCL1, CNGA4, CNP, FOXC1, ARNT2, CGREF1, SMTNL1, IL31RA, PIWIL4, NKAIN1, CHRNB2, COMP, ENPP2, HOXA1, CFAP99, CD209, CSAG1, TRPV4, UTF1, SOCS1, IFIH1, SEPTIN4, PDCD1LG2, PRUNE2, DUOXA2, TENT5B, FZD5, ZNF214, HELZ2, PELI3, MCOLN3, OSBPL1A, IFI44L, ART3, SPSB4, UBE2S, ZBP1, FMNL2, CXCL9, SLC1A3, IFI44, CYP3A4, GPBAR1, IFIT1, GNB4, PPP1R17, DEFB1, ATP8A2, SLAMF7, NWD1, RHOV, NID2, CCNA1, NUPR1, ANKRD22, ASF1B, TFAP2C, FXYD6, LAMA3, P2RY14, COL2A1, SCUBE2, DGAT2, PRRT2, SPATA18, DBF4B, SPAG6, SPTA1, KHDRBS2, CLDN20, CCL19, CDK18, SLC19A1, LRRC14B, MSR1, COL23A1, IFNA1, FUT4, RBP1, IFNA14, HPDL, FAM171A2, TSHR, DPYS, ANOS1, COL13A1, ZMAT4, ARHGEF11, NHSL3, APOL1, TRNP1, PRDM12, HAPLN3, CMKLR1, CTSL, SIGLEC1, FSCN3, LIPM, SRGAP2B, MOV10, MARCKS, PID1, NECAB2, LILRB5, SLC18B1, DYNLT5, SNX10, GBP4, CXCR2, IFNA6, GPR34, C1orf116, CLEC4F, LAP3, ISG15, ASIC2, RGL1, ELL3, EXOC3L4, C4B, ODF1, FOXL2NB, C22orf42, GDF10, MYEOV, TNFSF10, LGALS9, CLDN14, WARS1, KIAA1217, IL1B, PGAP1, CIBAR2, EPHB3, AP5B1, PARP12, IFNA8, ARSJ, C4orf50, TLR7, C1QB, UNC5C, MT2A, SSB, CSF3, JUP, KRT23, ENDOD1, COL4A2, C1orf226, ACTN2, TTLL11, FAM181B, PBK, SGMS2, PC, IL15, PPM1H, RET, DNAH12, TMEM255A, CXCL13, CLMP, ZNF618, KLRF2, MS4A6A, SKOR1, SLC38A5, FAM221B, BST2, PARP11, SPP2, RNF39, TOR1B, LHFPL2, DRAM1, TNFAIP6, C3AR1, CMTM2, PROX1, IFIT1B, VSIG10L, H2BC10, HPD, MCEMP1, FPR3, SCN1B, CCDC181, PERM1, MAPK15, XRN1, BHLHE22, MAB21L3, ZNG1B, ASAP3, KCNJ10, CD80, PTGER3, TMEM106A, TCN2, IFI35, DRC7, IFNA10, CACNA1A, FXYD6-FXYD2, TENT5A, IFI6, F13A1, SIGLEC12, KLHL33, C2, CCDC87, PLCB4, CAPN14, DPEP2, KCTD19, KCNMB1, KCNA5, SAC3D1, LORICRIN, LY6E, IFNA21, ANKRD45, TEKT3, TRIM6-TRIM34, FAM149A, ANTXR1, CD5L, OR52K1, TRIM6, JPH2, CSDC2, KCNMA1, TRIM25, KIRREL2, BARX2, RIGI, MS4A6E, BRIP1, FOXB1, RAB7B, ADGRE3, TNFSF18, RTP4, UCN2, RUMY4, HSH2D, TDRD7, GIMAP8, PTPN3, CABP7, CCR5, KLHDC7B, CXCL10, MAT1A, RTL5, OASL, FGD2, TNFSF13B, EIF2AK2, APOL2, DDX60, HESX1, ID1, FAM3D, SIGLEC11, MNDA, GCH1, DTX3L, ASXL3, METTL27, ATOH8, FABP4, MYH7, ETV7, TLR3, RBM43, NRARP, WDR72, LYPD6B, PLAAT1, PLIN1, PPM1J, POLQ, RSAD2, SLFN5, PLEKHN1, FFAR3, NOS1AP, ZNFX1, NPBWR2
Column: 12979_2024_426_MOESM3_ESM.xlsx-ST3A-Unnamed_8

Genes (577): DYSF, CFB, SIGLEC11, ID2, JAK2, CXCL11, LY6E, FABP4, LHFPL2, HERC5, TMEM151A, IFIT5, SPATA12, CSAG1, IL15, TNFSF13B, CSDC2, TNFSF18, PLSCR4, BATF3, SOAT2, ADAP2, GIMAP8, GBP7, TGM1, FAM131C, IL4I1, NMNAT2, SERPING1, ANKFY1, IFI44L, CCNA1, CIMAP1B, TMEM106A, XIRP1, IDO1, LILRA5, UNC93B1, CMKLR1, CCL19, EPSTI1, FPR3, CD38, ENPP2, TAP2, CXCL13, AKR1E2, ZNFX1, GRIA4, IDI2, SSTR2, CIMAP3, IFIT2, DDO, IRAG1, ISG15, IL15RA, CYP2J2, CCL7, EXOC3L4, PRUNE2, IFITM3, CES1, KCNJ10, TRANK1, DPEP3, RGL3, ZFP57, LGALS3BP, STON2, IFNA7, STX11, CTSL, TTC7B, TRIM21, EPHB2, GMPR, LAG3, ETV7, SLFN12, ANGPT1, XCR1, DPYS, PCGF2, UCN2, ITGA2, EIF2AK2, CXCL10, SNX10, APOBEC3A, OR2W3, VWA3B, CCL2, H3C11, NKAIN1, TIFAB, SOBP, CCR5, CD93, IGF2BP3, NECAB2, IFNA2, FOXD4L4, IL36R, SFRP4, SNCB, DUX4, SPOCK1, BMAL2, KRT7, TFEC, PODN, PKDREJ, AGRP, DUOXA2, CXCL12, CSPG5, CXCL6, TRIM25, NEXN, CD209, PDGFRL, PAX3, CCM2L, PERM1, IFNA8, ADAMTS5, RIGI, KIAA0040, MSR1, YBX2, VSIG10L, IL27, OAS3, TLR7, ARNT2, CSF2, KIF26A, DSP, CSRP2, ATRIP, IFITM1, CCL18, ZNF618, NT5C3A, HPSE, KCNJ2, SDS, CCL8, TRIM22, UNC5C, GPR180, MEFV, RTCB, IFNW1, STAT2, DLEU7, C2orf66, FAM3D, P2RX2, CYP19A1, CCR1, ABCC6, DGAT2, OXGR1, KLHL33, EHD4, IGDCC3, PDCD1LG2, MELK, ANXA4, LAMP5, CXCR2, RTP4, IL21, IFI27, DHX58, GBP1, PARP14, IFNA10, IL5, RET, BLVRA, UBD, SGCA, CPA6, DDX60L, TRAFD1, GBP4, DEFB1, ATOH8, PKD2L1, LILRB4, SOCS1, TRIM31, DOK7, FUT4, ADAR, HOXB6, TDO2, GBP5, MYOF, C1QTNF1, IRF5, FCGR1A, SLC10A5, CKB, SRGAP2B, MYH7, IFIT3, THBS2, RUMY4, MARCKS, CCL1, RXFP1, AP5B1, P2RY14, SLC31A2, IFNA14, BARX2, YAP1, FOXC1, CHMP5, RAB39A, CALHM1, GJA4, SHD, SEZ6, PLEKHN1, CD274, SP100, CASP12, TPPP3, S100Z, MOV10, OTOF, TRIM6-TRIM34, ZBP1, ABTB2, FMNL2, SLC2A12, TENM4, GRIN3A, TGM3, KCNC1, LGALS9, TMEM252, OR52K1, LIFR, RIN2, BRIP1, ANKRD35, DBF4B, IL3, SLC12A3, LIPM, SRGAP2C, RUMY2, FXYD6, KLRF2, MYO10, HESX1, TNR, PLVAP, IFITM2, CLCN1, LILRB1, XAF1, FFAR2, TERT, IRF7, TRIL, CATSPERT, TGM5, APOBEC3B, FOXD4L6, APOL6, C3AR1, KCNMA1, IFNB1, NEURL3, TMEM150B, HELZ2, RGL1, C1QA, MASTL, MDK, BST2, CALHM5, SLC9C2, AMOTL2, RUMY3, BHLHE22, NHSL1, PALM2AKAP2, BRCA2, PLA1A, AIM2, MYD88, VAMP5, PLEKHG7, THBD, H4C4, LEFTY2, TMEM255A, IFNA6, STOX1, NFE2L3, GPR161, ADPRH, ADA2, FOLR3, PRTN3, GAS6, CGAS, RASD1, GUCY1A1, OASL, JUP, DUSP5, EMP1, PTPRU, PANX1, CDC42EP1, CACNA1A, NMI, TNFAIP6, SLC38A5, DDX3Y, MS4A4A, TMCO5A, SIGLEC14, GPX3, NAPSA, CMPK2, PARP12, IFNA16, PPP1R17, SPP1, TYMP, DDX60, LACC1, AGRN, SLIT2, CCL13, IFNA21, ARHGAP23, PML, RBP1, TDRD7, PC, FIGNL2, MX2, SYNGR4, IFI44, WDR64, LAP3, MUC1, PADI6, ITSN1, ACSM5, CUX2, SQOR, CH25H, SP110, TRIM34, CD163, DYNLT5, SECTM1, RNF213, SCIMP, HRH1, PNPT1, TOR1B, TMT1B, RFLNA, CLEC4C, ACOT9, STAT1, RPS4Y1, IFNA13, TRNP1, CHRNA6, TRIM14, FBXO6, NCOA7, IL2, SRGAP2, SLAMF7, PIWIL4, PAX8, EXOC3L1, USP18, SMTNL1, RUMY1, MAFB, METTL27, PPM1K, MS4A6A, RMI2, PCOLCE2, CBARP, TMEM229B, ANO5, UTY, CDK18, FGL2, KL, OR52K2, MT1M, CLDN23, LILRB2, ZNG1B, CR1L, SDC3, KCNMB1, SPSB1, FOXD4L5, PSME2, WNK2, BCL2L14, ADAMDEC1, SASH1, PXT1, OSBPL1A, CYP27A1, NOTCH3, RTL5, SGMS2, GPBAR1, CD2AP, MS4A6E, OAS2, SCIN, KLHDC7B, APOL1, HSH2D, CNP, ELAVL4, UGT2A3, CMTR1, SLC46A2, GBP3, C1QB, GCNT2, IFNA5, TMTC1, CXCL9, OLFML1, CEACAM1, NCAM2, SCUBE2, TENT5A, IL1RN, IFI35, SLC18A1, NADK, MX1, NAPA, FOXD4L3, SPAG6, GNB4, TTC21A, IFNA1, IFNE, IFNA4, LRRC31, FGD2, HDX, GCNT1, PLSCR2, SMCO2, APOL2, OAS1, IFI16, FRMD3, RUFY4, ISG20, LILRA6, RSAD2, TRIM5, IL31RA, CBR1, GLIPR1L1, SAMD9L, EIF1AY, HSPB7, P2RY6, PRAME, IQGAP3, BATF2, CFAP206, DTX3L, HERC6, FBXO39, SLC22A16, COBL, GLDN, RAB3C, ADGRD1, ERICH3, NAT8, RNF31, IGF1, IFNA17, GAREM1, HES4, PRLR, CC2D2B, SMOC1, TRIM6, SAMD9, KCTD14, IFIT1, KIF17, IFIH1, PLSCR1, FAP, CHST1, SHFL, GCH1, TMEM26, CALHM6, AXL, EPHB3, WARS1, ADGRE3, TNFSF10, PARP10, LGI2, EPHB1, RAD51AP1, GPR31, MT2A, MNDA, TCN2, APOL4, RPGRIP1, SPATS2L, MCEMP1, SLC1A3, C1QC, OLIG2, DNAJA1, FOXD4, PI4K2B, TPD52L1, KDM5D, IRF9, ST3GAL5, ANKRD22, SIGLEC1, IFI6, CASP5, CHRNB2, C2, ACOD1, ZFY, C9orf152, SCARB2, UBE2L6, HAL, UBQLNL, PARP9, USP9Y, MAK, PLAAT2, ABCB11, ZNF366, CD80, SCO2, LAMP3, ACE, SAMD4A, ROBO4, LVRN, HOXB8
Column: 12979_2024_426_MOESM3_ESM.xlsx-ST3C-Unnamed_7

Genes (575): RTP4, FUT4, CMKLR1, LHFPL2, H3C11, ACSM5, YAP1, SCUBE2, TNFSF13B, IFNA5, C1QC, OAS3, PPM1K, XAF1, ADGRD1, IRF7, ITGA2, FABP4, MX1, SLC10A5, CCL8, RUFY4, PAX8, FRMD3, IFNA6, UNC5C, SPATA12, GBP4, JAK2, TMEM150B, ST3GAL5, C2orf66, C1QB, IFIH1, CYP2J2, IL4I1, CHST1, AGRP, FOXD4L6, USP9Y, COBL, PRLR, CCNA1, GPR161, CIMAP3, VWA3B, PLSCR2, SFRP4, RGL1, IFNA4, P2RY14, THBD, TGM5, ACOD1, TOR1B, TRNP1, IFI6, SCARB2, OASL, CCL7, GCNT2, TRIL, CFB, C9orf152, SPAG6, LACC1, PARP12, TTC7B, CD163, ANKFY1, FXYD6, IL5, PDGFRL, PDCD1LG2, PLEKHN1, GRIA4, WARS1, IFNA17, ADAMTS5, KCTD14, LILRA5, CD38, APOL4, OXGR1, IRF9, BHLHE22, ERICH3, SSTR2, CHRNB2, IL15, CCM2L, ZNG1B, SHD, RUMY2, CD80, PLSCR1, OR52K2, CD2AP, C1QA, DPEP3, C3AR1, PKD2L1, CCL1, OLIG2, PLAAT2, SDC3, SCIN, STON2, SOBP, PARP14, HES4, CXCL10, FGD2, SOCS1, NAPSA, TRIM6-TRIM34, FOLR3, HERC6, STX11, SLC46A2, HAL, CASP5, CXCR2, ANKRD22, IFNB1, GCNT1, FOXC1, CCDC194, KCNMB1, SAMD4A, GCH1, SLC12A3, BLVRA, PSME2, CTSL, PODN, MCEMP1, IFNW1, UBQLNL, CDK18, ZNFX1, TRIM22, ARNT2, KLHL33, MYOF, PADI6, IFNA16, APOL1, RUMY3, SLC22A16, LVRN, CDC42EP1, OLFML1, SPP1, UTY, MYO10, VSIG10L, DOK7, NOTCH3, TENM4, NKAIN1, IFNA1, TGM1, DYSF, DUSP5, IDO1, SGMS2, EIF2AK2, SRGAP2B, OR2W3, APOL2, AKR1E2, CHRNA6, ANKRD54, TPD52L1, IFIT3, FAM131C, IFIT5, LILRA6, LY6E, CCR5, RSAD2, IFNA14, RUMY1, PARP10, WNK2, USP18, SAMD9L, MT2A, DNAJA1, LIPM, RNF31, C2, SLC9C2, CLDN23, NT5C3A, MX2, KIF26A, IFNA2, KCNMA1, KCNC1, BST2, CCL18, TFEC, CATSPERT, C1QTNF1, CCL19, KDM5D, FCGR1A, SYNGR4, TAP2, YBX2, GBP5, DDX60L, SQOR, GPX3, PCOLCE2, PRUNE2, MS4A4A, PALM2AKAP2, DHX58, CXCL13, SLIT2, CALHM5, RMI2, TRIM14, SP100, GMPR, TMEM106A, UBD, KL, AMOTL2, ITSN1, LAMP5, PLVAP, GNB4, CALHM1, SECTM1, SPOCK1, THBS2, TERT, ETV7, IL3, TDRD7, TMT1B, SASH1, IRF5, NMI, DUX4, ZNF618, MUC1, TRIM25, HRH1, SMOC1, DSP, NEXN, TMTC1, METTL27, NAPA, DDO, TMEM252, RIN2, TNFSF18, TTC21A, IL21, SLC18A1, DUOXA2, IFI16, DLEU7, NFE2L3, MDK, OSBPL1A, EXOC3L4, IFIT1, TYMP, ISG20, PKDREJ, RPS4Y1, EMP1, SLC2A12, NAT8, CH25H, SRGAP2C, IFITM1, APOBEC3A, LAG3, CPA6, OR52K1, S100Z, RIGI, IFNA21, MARCKS, OAS2, GLIPR1L1, CR1L, CXCL6, UGT2A3, SRGAP2, UCN2, SDS, EPSTI1, AIM2, HDX, HSH2D, MS4A6E, MEFV, RTCB, MASTL, KRT7, IGF1, FGL2, OAS1, EXOC3L1, XCR1, NEURL3, ZFP57, NCOA7, FOXD4L5, RTL5, MNDA, RPGRIP1, TDO2, GPR180, EPHB3, UBE2L6, DEFB1, RAB39A, ABCC6, HOXB6, SEZ6, TCN2, MAFB, BRCA2, FFAR2, PIWIL4, RXFP1, SMTNL1, IFNA8, TRIM31, APOL6, STAT2, IFI44L, PRTN3, STOX1, P2RY6, CHMP5, NECAB2, SNX10, LIFR, FAM3D, SLC1A3, FPR3, HSPB7, MS4A6A, FOXD4L4, IFNA13, ANXA4, CYP19A1, DDX3Y, RAB3C, RBP1, IFIT2, SEPTIN4, SLAMF7, XIRP1, IL31RA, PLA1A, ADAMDEC1, ZNF366, IFI44, GUCY1A1, GLDN, ABTB2, RET, AXL, CD93, ENPP2, ANKRD35, TENT5A, CCL13, CEACAM1, TIFAB, IL15RA, CLEC4C, CXCL12, MT1M, HELZ2, RAD51AP1, P2RX2, AP5B1, RUMY4, CMTR1, LGALS9, TNR, CXCL9, IL36R, TRIM5, CKB, ELAVL4, TMEM255A, PCGF2, IL27, RUNX1, TRANK1, EIF1AY, WDR64, BMAL2, SERPING1, LILRB1, IFNE, CBR1, AGRN, SLC38A5, LAP3, IGDCC3, GRIN3A, CSAG1, KCNJ2, BATF2, PRAME, TMEM151A, CSPG5, BRIP1, SPATS2L, LGI2, DPYS, SLC31A2, CD274, CMPK2, GAREM1, FOXD4, LRRC31, ANO5, HESX1, GBP3, CSRP2, SIGLEC14, NCAM2, DGAT2, LGALS3BP, NUMB, ADA2, ACOT9, OTOF, TGM3, IQGAP3, PLEKHG7, FBXO39, PC, BATF3, ARHGAP23, NHSL1, HERC5, TNFAIP6, GBP1, PXT1, ABCB11, ADGRE3, IFNA7, KIAA0040, DDX60, MYH7, SNCB, CACNA1A, LEFTY2, EPHB2, BARX2, APOBEC3B, GPBAR1, JUP, IFITM3, LILRB4, CCL2, RGL3, HPSE, SGCA, KLHDC7B, ADPRH, H4C4, ADAP2, PML, CCR1, RASD1, MELK, ROBO4, MSR1, IL1RN, CXCL11, ID2, CIMAP1B, TMEM229B, CD209, TRIM21, NMNAT2, KIF17, MOV10, ADAR, FBXO6, TLR7, TNFSF10, GPR31, CALHM6, TRIM6, SAMD9, GJA4, EPHB1, RNF213, GIMAP8, PNPT1, FMNL2, CGAS, TRAFD1, CSDC2, PERM1, PANX1, BCL2L14, ANGPT1, CHST12, TPPP3, IGF2BP3, TMEM26, MYD88, CYP27A1, IFNA10, FAP, TMCO5A, EHD4, PLSCR4, CES1, UNC93B1, LILRB2, SPSB1, ISG15, CUX2, DBF4B, TRIM34, CBARP, HOXB8, SMCO2, IRAG1, TNFRSF10C, SLFN12, CC2D2B, ZFY, SHFL, PTPRU, KLRF2, MAK, GBP7, LAMP3, IDI2, CNP, PPP1R17, CSF2, IFI35, NADK, DTX3L, CLCN1, SOAT2, SCIMP, PARP9, IFI27, FOXD4L3, SIGLEC1, VAMP5, IL2, GAS6, IFITM2, PAX3, ZBP1, DYNLT5, STAT1, SIGLEC11, ATOH8, KCNJ10
Column: 12979_2024_426_MOESM3_ESM.xlsx-ST3C-Unnamed_8

Genes (567): TCEAL5, DGAT2, CFAP299, UNC93B1, ACOD1, CIMAP1B, IFNA16, KCTD14, FABP3, TSSK2, NLRP11, HYAL3, DYNLRB2, UNC5C, CHRNB2, SLC31A2, USP50, PLEKHN1, ISM2, CYP2J2, LAMP5, TTC39A, SOCS1, MOV10, FADS6, KLHDC7B, PGA5, FBXO6, NKD1, SCG3, IGLL5, GCNT1, MX1, RGL1, ROR2, NEXN, P2RY6, BATF2, LY6E, IL1RN, RXFP1, GLP1R, NMI, KCNMB1, PLAC1, TMC1, GPR45, TDRD7, KCNK10, BHLHA15, LRP3, IFNA1, OSCP1, IL15, CLCN1, TYMP, GBP7, IFNA7, MYCL, LIFR, MARCKS, OTOP2, OTOF, XAF1, MX2, CXCL9, ANGPT1, KLRF2, TMEM252, ISG15, MAFB, GHRL, RTP4, GPR34, CBR1, CALHM6, XCR1, TNFSF10, ACAN, DEPTOR, KCNA1, ADPRH, SLC26A7, BDNF, MAP1B, DYSF, MUC1, KCNJ2, FAM86B2, EGF, ACMSD, TRIL, IFNA4, AMOTL2, MUSTN1, STX19, FUT4, LRRC73, F2, TMEM150B, SOBP, DPF1, FGL2, TPD52L1, CCDC187, GCNT2, ADAMTS5, TMEM255A, CDC42EP1, PPP1R17, IFITM1, DBNDD1, SMTNL1, LAMP3, SAMD9, CKB, NEURL3, IFNA17, OSR2, IRF7, CDH5, RAB39A, P2RX3, TRIM22, FFAR2, RSAD2, IFITM3, INSYN2A, HDX, VSIG10L, GBP1, CLDN23, LILRA5, PDCD1LG2, TAP2, TMEM229B, CMTR1, RNF213, SLIT2, HESX1, IFIT3, DCLK2, TERT, EPHB2, FTCDNL1, STAT1, IFI44, SECTM1, IFI44L, JUP, RPGRIP1, DSP, LILRB1, IFIT2, C1QTNF1, CYP3A4, ATRIP, INSL6, TEKT5, BST2, PI4K2B, GALNTL5, SCIMP, SLC2A12, TRIM50, RGL3, SHFL, KL, IFNA5, CH25H, PRAM1, PTPRG, OAS1, MT1M, SFRP5, APOBEC3A, DTX3L, IL27, RIGI, RTBDN, IFIT1, FBXO39, TFEC, GBP5, CSAG1, DUSP6, NECAB2, PLSCR2, STAT2, PADI6, SLFN5, CMTM2, ANKRD22, ABTB2, EXOC3L1, TMEM106A, ZNF366, THRB, STOX2, NSG2, TRIM5, ASF1B, DRC10, ZBP1, GJA9, GBP3, CYP19A1, DLEU7, DDX3Y, PARP10, GPR52, OASL, NAPSA, POU3F1, SP110, PML, DPYS, ZNG1B, NKAIN1, FGD2, TAS2R3, SLC10A2, IRF9, PARP9, AUNIP, EIF2AK2, BRIP1, PARP12, ADARB2, KLF1, OR52K2, F13A1, ANO5, NRARP, NFE2L3, ABCC6, HSD3B2, KIAA1217, PCOLCE2, SCN3B, RAP1GAP, AIF1L, CMPK2, AMPH, ASIC2, FMNL2, GXYLT2, HPSE, KIAA0040, PC, SERPING1, PERM1, SCARB2, ACY3, SAMD9L, PRB3, USP18, TCN2, GRM7, TNR, PNPT1, TTC21A, MYOZ3, BRCA2, ACE, SRMS, GREB1L, ANKFY1, ARNT2, SAMD4A, SP100, CCNA1, CCL13, EMP1, TRIM6, GAL3ST3, RASL11A, KIRREL1, TNFSF13B, PRRG1, CALHM5, HS3ST2, CCL19, TRNP1, CGAS, GPM6A, NLGN4Y, RUMY3, PLVAP, IFNA6, EPSTI1, FRMD3, CXCL10, LRIT2, GCK, CCL7, EPHB3, FOXD4L3, IFI35, TMCO5A, IFNA8, GPX3, SCO2, RORB, OAS3, CHRNA9, SLC22A16, PAX3, TOR1B, CFB, FOLR3, GNB4, M1AP, SLC38A5, ZNFX1, ART3, FAM3D, FOXC1, CD274, ALKAL2, ANTXR1, PPARGC1A, SEMA5B, TMEM26, RAB7B, SIGLEC15, GPR27, DEFB1, CXCL13, GCH1, FPR3, OXER1, IFNW1, RBP1, SRGAP2, ZBTB9, COBL, DYNLT5, SRRM5, SLC17A7, WDR64, PPM1K, STARD13, IFIH1, NAT8, TACSTD2, FNDC10, SGIP1, LHFPL1, HERC5, CR1L, HES4, IFNA13, IFNA21, OR56B1, RPS4Y1, ADAM21, LGI2, SHOX2, TEAD1, SCN2B, GPR63, BATF3, DNAH12, KCNA2, LAG3, TRANK1, TMEM37, IFIT5, LGALS3BP, ADAR, DDX60, SLFN12L, CXCL11, EHD4, PARP14, ERICH3, CACNA2D3, IFNB1, GJD3, PNMA6A, PDGFRL, RUMY2, MAT1A, ETV7, TNFSF18, PLSCR1, IRAG1, IL21, LINGO4, TLR7, AP5B1, SLC6A13, GMPR, IDO1, LOXL4, MDK, IFI6, PLEKHG7, HSH2D, TNFAIP6, TMTC1, SPOCK1, RNF152, IL15RA, CPA6, LCN8, PDZRN4, FAM81B, IFNA14, LAP3, ISG20, C2orf66, C2, IFNA2, THBS2, WSCD2, LGALS9, KRTAP5-11, EHF, ARL13A, LIPM, GPC4, OPN1SW, MYO10, CYP4A11, ATOH8, DDX60L, IL4I1, TJP1, DOK7, DIPK1C, IFNA10, MYBPH, SRRM3, DCANP1, ALDH3A1, SLC46A2, SH2D4B, LVRN, ADGRE3, SLC2A10, IFIT1B, AGRN, UBE2L6, CCR5, MYH7, FCGR1A, TSPAN16, TPPP3, NECTIN4, CNP, HSPB9, DBF4B, CYYR1, FOXD4L4, HELZ2, RNASE3, CACNA1A, CCR1, AXL, OSBPL1A, IGF1, UGT2A3, MDH1B, PRTN3, SPATS2L, ZNF676, PGAP1, MYOF, CYP27A1, LHFPL2, PSME2, PRLR, REEP1, GPBAR1, SPAG6, ADH1B, FOXD4L6, PLAAT1, KCNH7, IZUMO1, PDE1C, CMKLR1, PLPP7, GDF5, TRIM21, GBP4, TRAFD1, PSCA, CMTM5, GPR142, MT2A, RASD2, SPACA4, GASK1A, ENPP2, JAK2, CD80, TRIM34, CETP, FXYD6, MSR1, DHX58, SMCO2, TRIM25, HERC6, OAS2, SIGLEC1, BCL2L14, UBQLNL, BPIFB1, PLA2G4F, SASH1, OLIG2, CHRNA6, MELK, GRIP2, HYPK, RUMY1, COL2A1, KLHL33, ACSM5, OGDHL, ARHGAP23, ANGPTL1, SSTR2, MASTL, TRPM1, IFI16, DDO, NT5C3A, IQGAP3, LILRB4, TNFRSF8, CCL2, MS4A3, APOL6, RET, SRGAP2C, SGMS2, CD38, MARVELD1, CCL8, F12, IMPG1, TRIM6-TRIM34, HPR, LHX6, GRIN3A, IFI27, EPHX3, TRIM14, S100Z, ZNF618, APOL1, SLFN12, AIM2, CCL1, IL3, OR52K1, WNT9A, GAREM1, TMEM244, RUMY4, CCDC87, RUFY4
Column: 12979_2024_426_MOESM3_ESM.xlsx-ST3E-Unnamed_7

Genes (572): PRLR, DEFB1, DBF4B, CDH5, TPPP3, TCN2, DTX3L, KCNH7, FNDC10, OLIG2, IL15RA, XAF1, CD80, RUMY3, TMEM37, MT2A, IL21, RSAD2, TNFRSF8, DLEU7, TNFSF18, CMPK2, OTOF, LIPM, TMEM252, ACSM5, OSBPL1A, RAP1GAP, TRIM21, PTPRG, SASH1, SCARB2, FOXD4L6, IFI6, INSL6, TMEM106A, TRIM22, PPARGC1A, ANGPT1, FAM3D, SEMA5B, CACNA1A, DNAH12, DYNLT5, RORB, FGD2, DYNLRB2, RUMY2, COBL, CHRNA9, RUNX1, PGA5, IFIT2, IFIT1B, KCNK10, LAP3, TOR1B, XCR1, PLAAT1, CD274, HYAL3, MASTL, IFI35, CFB, IMPG1, FABP3, DGAT2, GAL3ST3, OGDHL, PARP10, PNPT1, WNT9A, MAP1B, CXCL13, DHX58, MT1M, USP50, ACY3, NAT8, EGF, AIM2, SCN2B, OSR2, IL3, GNB4, SFRP5, LILRA5, OR56B1, IRF9, LGALS9, HPSE, TFEC, FFAR2, FBXO6, OAS3, TDRD7, MX2, PARP9, EMP1, DOK7, FOXC1, KCTD14, STX19, CMTM2, CYP4A11, RPGRIP1, IFNA13, SGMS2, CCL7, OAS2, OAS1, HELZ2, AMOTL2, GPC4, SPACA4, SEPTIN4, GBP1, ADAM21, ZBTB9, RIGI, IFIT3, IL15, TEAD1, THRB, ACOD1, TSPAN16, KRTAP5-11, KLF1, ADAR, FPR3, AUNIP, NT5C3A, NFE2L3, SAMD4A, HSPB9, GRIN3A, MARCHF10, NRARP, ASF1B, MARCKS, TRIM50, KLHL33, IFIH1, EHD4, RUMY1, EXOC3L1, SHOX2, FRMD3, GRIP2, CCR1, PRB3, BATF2, DDX3Y, FBXO39, CMTM5, LAG3, GPR52, RET, OR52K1, F12, STAT1, FADS6, TRIM5, SH2D4B, GBP3, SLC2A10, IDO1, EPHX3, APOL1, DUSP6, EPHB3, HSH2D, RXFP1, TRPM1, S100Z, RNF152, LORICRIN, TRNP1, SLC22A16, DPF1, SP100, ISM2, RASL11A, TRIM6, SSTR2, UBQLNL, RAB7B, AGRN, OXER1, FOXD4L3, UGT2A3, RNF213, KCNMB1, CCL19, GJA9, SGIP1, TYMP, HPR, LOXL4, KCNA1, PLA2G4F, IZUMO1, CCL2, SLC2A12, ACAN, PGAP1, SOCS1, FMNL2, ZBP1, FOXD4L4, GAREM1, IFNA21, SCIMP, IFNA2, HS3ST2, COL2A1, STAT2, IFNA1, FUT4, SAMD9, NKD1, PRRG1, DYSF, UNC5C, ANGPTL1, ZNF676, RTP4, P2RX3, TMEM255A, EIF2AK2, SPATS2L, TMEM150B, SLC46A2, MARVELD1, ALDH3A1, GLP1R, MDK, AXL, TAP2, IRAG1, GHRL, CXCL9, CXCL10, FCGR1A, IFNA16, TPD52L1, APOL6, IRF7, ALKAL2, NLRP11, SRMS, CLCN1, IFITM3, TEKT5, MUC1, BCL2L14, VSIG10L, SECTM1, ANO5, RTBDN, PSCA, SCG3, SCN3B, OR52K2, MYOF, KL, M1AP, PLEKHG7, HES4, SLC26A7, GCNT1, CCL13, ARHGAP23, PLEKHN1, OTOP2, IL1RN, IFI16, ISG15, BPIFB1, CYP19A1, LRRC73, ROR2, GASK1A, GCNT2, LIFR, ACMSD, GRM7, PLPP7, NAPSA, CLDN23, ARL13A, TMEM244, TRIL, C1QTNF1, IFNA10, MYBPH, SMCO2, GCK, MDH1B, SMTNL1, HERC5, SOBP, IFNA17, CALHM5, IFNA4, CDC42EP1, CCL8, CMKLR1, PDCD1LG2, RGL3, CBR1, MUSTN1, ZNF618, PDE1C, USP18, PCOLCE2, TACSTD2, TMTC1, LHFPL1, LHX6, NLGN4Y, TTC21A, MOV10, STYXL2, SRGAP2, CR1L, TMC1, NECAB2, ANKRD22, EPSTI1, FAM86B2, OASL, LHFPL2, SERPING1, DSP, LAMP5, GBP4, LVRN, TRAFD1, NECTIN4, KIAA0040, INSYN2A, CYYR1, BRCA2, GALNTL5, TNFSF13B, SRRM5, SRRM3, AMPH, C2, GXYLT2, ADGRE3, LAMP3, MYCL, CGAS, SPOCK1, RUMY4, TAS2R3, STOX2, FOLR3, IFNW1, CHST12, CYP27A1, ABTB2, PARP12, TNFAIP6, HERC6, TRANK1, TSSK2, RUFY4, CCN3, PC, CCL1, GPR142, NEURL3, FTCDNL1, NMI, GPR27, CFAP299, CYP2J2, LCN8, MYO10, PLVAP, LGALS3BP, ART3, PADI6, CSAG1, FAM81B, SLIT2, ANKFY1, MX1, PAX3, IFNA5, EHF, SRGAP2C, TJP1, AP5B1, DIPK1C, SLC6A13, IGLL5, IL27, ANTXR1, PLSCR1, ISG20, SIGLEC1, HESX1, DCLK2, TRIM6-TRIM34, TNR, TTC39A, CHRNB2, ABCC6, ERICH3, DRC10, ADH1B, ARNT2, SLFN12L, DEPTOR, BATF3, CYP3A4, LY6E, SLC31A2, THBS2, GDF5, SAMD9L, GMPR, STARD13, BDNF, OPN1SW, PARP14, ADAMTS5, ATOH8, CXCL11, PNMA6A, KIRREL1, IFNA7, GJD3, IGF1, CH25H, RGL1, TRIM34, ZNF366, UBA7, IL4I1, F13A1, ETV7, KIAA1217, CCR5, ZNFX1, GPBAR1, SLC17A7, TLR7, TMEM229B, TMCO5A, FXYD6, PRTN3, TRIM25, UNC93B1, SLC38A5, PDGFRL, NKAIN1, CNP, DDO, IFNA6, MSR1, SHFL, TERT, SLC10A2, LRIT2, KCNJ2, RAB39A, LILRB1, APOBEC3A, IFNA14, GBP7, MAFB, CALHM6, GPM6A, CETP, F2, PERM1, TNFSF10, RPS4Y1, NSG2, RBP1, RASD2, H2BC10, REEP1, PML, DDX60, KCNA2, CHRNA6, CCDC87, DBNDD1, MYOZ3, JAK2, PLAC1, SIGLEC15, GPX3, POU3F1, KLRF2, WDR64, SPAG6, IFIT1, ZNG1B, GCH1, TMEM26, IFITM1, BRIP1, PPM1K, GBP5, JUP, PPP1R17, WSCD2, CCDC187, ASIC2, LINGO4, AIF1L, RNASE3, CD38, CIMAP1B, EPHB2, KLHDC7B, FGL2, CMTR1, PRAM1, UBE2L6, GPR45, C2orf66, ADARB2, CKB, MYH7, IFI27, LILRB4, GREB1L, CPA6, SLFN5, PSME2, IFNB1, BHLHA15, GPR34, NUMB, LRP3, IFI44, CACNA2D3, DPYS, OSCP1, P2RY6, SLFN12, IFIT5, CCNA1, HSD3B2, DCANP1, MELK, DDX60L, MS4A3, IFI44L, BST2, NEXN, TCEAL5, GPR63, TRIM14, ADPRH, IQGAP3, HDX, PDZRN4, LGI2, PLSCR2, ENPP2, IFNA8, MAT1A, HYPK
Column: 12979_2024_426_MOESM3_ESM.xlsx-ST3E-Unnamed_8

Paper: PMC10956333 (part 2 of 2)
